Paper: PMC6284236 (part 1 of 2)
Source: Rummagene, which extracts columns of genes from supplementary tables. Genes are given as human symbols even where the study used another organism, and not in the table's order.

Column: NIHMS1510941-supplement-4.xlsx-qRT-PCR-Table_S2_Gene_expression_profile_of_epithelial_cells_grown_in_KSFM_plus_A83-01_and_Y-27632_by_qRT-PCR_Related_to_Figure_2
Caption: the cells maintained steady expression of basal cell markers (ITGA6, ITGB4, KRT14, KRT5, TP63; **Table S2**)
Genes (46): ZFP42 TP63 HNF1A KLF4 SCGB1A1 HNF4A SOX2 KRT5 SFTPB CD34 PDX1 KRT4 CFTR DLL4 HEY2 IHH ITGB4 AXIN2 ITGA6 KRT14 PROM1 KRT1 NANOG KRT7 BMP6 LGR5 BMP5 FOXJ1 KRT10 KRT16 KRT19 KRT8 MUC5AC BMP7 SFTPD POU5F1 KRT15 KRT20 KRT18 BMP4 IVL NGFR KRT6A KIT MUC1 LIN28A

Column: NIHMS1510941-supplement-4.xlsx-RNA-Seq-Table_S2_RNA-seq_expression_profiles_TPM_of_genes_that_are_also_measrued_by_qRT-PCR
Caption: the cells maintained steady expression of basal cell markers (ITGA6, ITGB4, KRT14, KRT5, TP63; **Table S2**)
Genes (53): SERPINE1 SCGB1A1 KRT7 KRT15 BMP7 KRT1 ITGB4 DLL4 TERT GADD45A POU5F1 FOXJ1 PLAU KRT19 PDX1 KRT16 BMP5 LIN28A KRT4 MUC5AC HNF1A IHH SFTPB NGFR SOX2 ITGA6 ATM KLF4 LGR5 HEY2 CD34 CFTR KRT5 KIT AKT1 BMP6 KRT20 NANOG MUC1 TP63 CDKN2A KRT14 KRT18 GLB1 KRT10 PROM1 KRT8 ZFP42 SFTPD IVL KRT6A AXIN2 BMP4

Column: NIHMS1510941-supplement-4.xlsx-RNA-Seq-Unnamed_1
Caption: the cells maintained steady expression of basal cell markers (ITGA6, ITGB4, KRT14, KRT5, TP63; **Table S2**)
Genes (54): LIN28A LGR5 AXIN2 ITGA6 KRT14 IVL KRT20 CD34 HNF1A SERPINE1 KRT10 TERT KLF4 KRT8 ZFP42 BMP4 TP63 KRT18 PROM1 POU5F1 KRT1 LORICRIN BMP6 GLB1 NANOG CDKN2A KRT16 DLL4 PDX1 BMP7 SOX2 FOXJ1 SFTPD KRT6A KRT5 ITGB4 SFTPB KIT KRT7 KRT15 IHH GADD45A PLAU BMP5 MUC1 MUC5AC CFTR HEY2 KRT4 NGFR ATM SCGB1A1 KRT19 AKT1

Column: NIHMS1510941-supplement-6.xlsx-HFK_17_muTect_somatic_snv_annov-GeneName
Caption: and 4,800 de novo SNVs in the HFK sample after 42 PDs (Figure 3D; **Table S4**)
Genes (1194): ZFYVE9 POM121 HIPK2 HEPACAM PHF2 TACR3 STON1-GTF2A1L PSD3 SETX NAGK SLC7A6 GRIN2A PDILT TXNL4A TMEM87B NFIA BLK SYCP1 TMEM38B STN1 RPAP1 LINGO1 VPS13D ANO2 FSTL4 SERPINB6 KCTD8 MBOAT2 TUBA1C FAM135B MACROD2 UMODL1 PRKAR2B CRADD MAST4 CYP2B6 COL6A2 FRMPD4 RSPO2 PPIP5K1 ZNF559-ZNF177 ERICH1 TRHDE RIMS1 MECOM NBPF1 MTUS2 RAMP1 PRAMEF1 TMEM163 MAP4 MAPK3 FER1L6 LRRC9 ZC3H4 CPSF3 AP2A2 ITGAM HSD17B2 SPAG11B ROBO1 DEFB124 NEURL1 RAB5A FAM163A SORL1 CDH7 RXFP2 MYO9B BRIP1 STARD13 FARS2 ADAP1 TVP23B PPP1R13L PLXDC2 EIF4EBP2 PIK3R4 CFAP44 ALMS1 SLC25A12 TFDP1 TRIM16 DACH1 TENM1 KCNA1 EXOC2 LDLRAD4 RFTN2 FBN1 QTGAL STX8 CLPB CDYL2 MAD1L1 ZNG1B SGPP2 NCOR2 MRC1 EEA1 PATJ ERG DOCK7 ZNF331 IMPG1 MAPKAPK3 PRDM6 SLC35E2B DHX37 NME8 SUCO COL11A2 MUC4 MAP2K3 MYO3B ACSM2B ATL1 NUP210L TENM2 PIAS1 ANKRD39 ACTR3B CNTNAP2 RAB40B CSF3R MYO1G RPS6KA2 FER ZBTB34 WASHC2C CNTN4 TOP3B CA10 FKTN B4GALT5 THAP4 F2 CTNNA3 KLHL13 RAD51C TBXAS1 ASMT ARHGEF33 NELL1 PLCH2 GOLGA8H ATRN POLR2J2 ATP10B COLEC11 CSPG4 ZNF804B CSMD3 QSOX1 GLI3 SLC24A2 CLCNKB SPAST ST6GALNAC3 BANP KRT25 HPCAL1 AMPD3 NSD1 ANKFY1 AP3B1 APBA2 XKR4 KIAA1671 LGI2 CNOT4 ACSM2A PTGIS PDE4D ZNF791 PPP1R7 GABRA3 LRRC49 CCDC178 TATDN2 GNAQ HIPK4 FGF14 RPS6KC1 TECTA PRKCI AP1B1 COL14A1 CSNK1G1 ZNG1A TNN KIF5C ADAMTS6 RBFOX1 ASIC2 MRTFA SYNPR C5 RHCG VPS53 KIRREL1 PTPRJ DAB1 PFDN1 TASOR NELL2 EIF4G3 CEP95 NKAIN3 KIF15 GFOD1 SLC14A2 SDF4 GSG1L RELN EYS TOX2 TTC34 BCAS3 DNM3 ANGPT1 PIWIL3 FERMT3 SLTM THSD4 SLC15A4 ARHGAP40 MRNIP DGKB NDUFAF6 GLI2 CD34 FRMD4A H2BC18 C1orf105 PLBD1 CIB4 GPR83 SORCS2 JPH3 TMC5 PDE1A APOL4 STPG2 BBX SASH1 TTC23 CADM2 EGFLAM GRM7 TSHR DMGDH ARSB ZNF320 EPB41 ATP9B LAMA2 KNTC1 KIR3DL2 NLRP11 EHBP1 ZNF76 SUPT3H BCR MAGI3 VPS9D1 FOXJ3 FAM81A LDB2 NDP NBPF20 ABCC5 KIF25 OLFM3 ZNF638 SPATS2 GYG1 RNF145 SYDE2 ABCA9 RPH3AL ATP6V0D2 SDC2 SNX30 ACTL6A NIPBL DDX60 TRPM3 PPP1R1C PLAAT5 ATRNL1 GJB6 PSMD1 PRR12 SLC16A10 SLC39A11 DERA METTL24 SCLT1 PPP2R3B NTRK1 EFCAB10 PLEKHA2 KMT2C ZMAT4 ZNRF3 POTEH LRBA ACOXL FAT3 MGMT TET3 GRID2 OSBPL1A UBXN2A HGF TMEM117 LIMA1 ZNF100 TMPRSS9 KCNK1 NSUN3 LRP1B IFT54 GFRA1 DOCK9 TROAP PTPRH SSPN FAM3B TCEANC2 DLGAP2 ABR CDK17 PTPRT TMEM164 TK2 AKT3 GRIA4 NPAS3 STAC3 MEIOSIN ZMYND19 USH2A UBE2L3 CACNB4 NSMCE1 GFPT2 NEXN GYPC SMOC2 KPNA3 FLT3LG APP ITIH5 KCNQ2 PKD1L2 MRPS31 NIPAL3 GNA13 MUC5B UNC5A CAPZA1 SYN2 MPZL3 SLC36A4 LMTK2 CYP11B2 ANKRD13C PARD3B KIF1B DOCK3 GAB2 RASA3 SLCO5A1 FBXO25 THSD1 DNAH9 EPHA3 USP53 TAF1B ARHGAP15 RAD54B TBC1D19 MAMLD1 MYH10 CACNA2D4 ELN PIGU GATA1 PPP6C MYH15 MLIP DOP1B KIF16B SGCG ZFYVE28 CNST RALGDS RBFOX3 ASB13 ZNF512B RTF1 PLOD2 PARVG ACVR2B WWC1 ABLIM2 SMARCA4 TENT5D EVI5 GK DMXL2 FNIP1 NFE2 LHFPL3 PRAMEF4 NFATC1 FOXP1 THSD7B GAS7 TCF3 SFXN5 NDUFS1 PARG MAD2L1BP ELAPOR2 TPO RBBP8NL LIMCH1 SGPP1 FRMD3 FCHO1 PITRM1 POLRMT CFAP77 SDK1 WASF3 CBLL1 VPS41 ZNF793 ZNF844 AUH GLG1 PEX3 ZFPM1 MAP1LC3A IL13RA1 SGTA NEGR1 CUL9 TRIO COX7B2 SCAPER NSF TNKS ABCD2 NCKAP5 TMEM132E FHAD1 TBL1XR1 GABPB1 CFAP46 PIK3AP1 MICAL3 GYPB RTN1 DGCR2 TMEFF2 EIF3I RTL4 INPP5A HERC3 CNOT10 UBE2D1 CYP4F2 EPHB2 KSR2 WDR33 GALNT13 USP12 IGSF3 CFDP1 CDK11B CCNYL1 ZNF492 DIDO1 MCTP2 NACAD NFATC2 SERPINI1 SNX24 USP44 CREB5 ZNF705B SOX5 NOXA1 KPNB1 CCDC80 RNF214 C3orf49 LMLN DPP10 TCN2 NELFA PCMT1 CLSTN2 SLC15A1 ASMTL JARID2 ZNF71 CDH4 CDC42BPA ANK2 WDTC1 RGPD1 MBD5 PLEKHG1 LARGE1 CCZ1B ESPNL AFDN HMCN1 NMBR KAT6A MCCC1 CAMKMT TP63 DDX6 CCDC102B SCP2 ADARB2 GOLGA8M NKAIN2 ANO10 HLTF BRINP3 CUL3 ABL1 ZCCHC14 ASAH2B MKLN1 DNER ZNG1F TREML2 IQSEC2 PHLDB2 GPR158 FCGR3A ECSIT KIF27 GSE1 SGCE IGFN1 IL4I1 CPEB1 TMEM184C PPFIA1 STIM1 GLRA3 FGF10 SNX29 PLEKHA5 PRKCQ DCDC1 SEMA3A GARIN1A GABBR2 LRRC37A3 FCMR ADGRA1 MED29 ATP13A2 GPM6A MAP2K1 TRMT9B BLVRA SPINT2 GPHN ATP6V0A4 DHRS4L2 TMEM132D SCN9A MAPRE2 HDX UST CCDC7 DIS3L2 ZNRF1 PLCL1 C2orf80 TGFBR3 NXN CHN2 ADK RYBP ADAM22 LETM1 VPS13A PCDH11Y KIAA1217 POU2F3 CD96 GDF5 DNAH3 NIN KDM1B RAB8B AGBL4 AGMO ADAMTSL1 BDH1 TRPV6 BAIAP3 WDFY3 OR4D10 PWWP3B CCSER1 ZDHHC20 AR NUBPL VPS13C TIMM9 ARHGAP39 ABCC11 EMCN MCUB AHRR MXI1 ASF1B CASK ARHGEF10 EIPR1 XPR1 DNASE1L2 TBC1D2B RBMS3 TBC1D3F ADNP CFAP221 ABCA13 FGF1 ANKDD1B FBF1 FAM185A PKHD1 TSC22D2 HELLS VAV2 FHIT DYNC2I1 EFCAB3 FAM13B INTS1 NEB TCF12 SFI1 XKR6 POLK RANBP17 ACAD10 KDM2A DISP3 LRRC3B GALNT11 NID2 VPS33B CNBD1 STOX2 PTPRD MTA3 GRAMD1A NUP160 CNTN5 SOAT2 MAP4K1 LRRC74A CASP10 COG6 TUT4 HYDIN MYOF HECW2 NXPH1 FHIP2A KCTD16 SLC26A4 PTCD3 FCGRT MACROD1 IFT88 ARMH4 CENPS-CORT TSNARE1 SPATA31C2 ST3GAL3 PNPT1 ANO6 APBB1IP INPP4B ZNF423 LRRC1 SHANK2 TSBP1 EVPLL PIK3CB PHKB MAN1A1 DENND2C PKIB UBAP1 UBE2E1 PCDH9 HDAC9 CAMK2D SPECC1 CREB1 ANKRD36C ZNF420 TRIM51 PPP1R12B RALGPS2 KHDRBS3 NAV3 MYO1D IGFBP7 SV2C CSDE1 CHRDL1 MYO10 ANKRD30BL FLT3 RIN3 ZFPM2 PTPRG GRM1 CTNNBL1 CDH12 VEGFC NTM NDUFB5 PHF12 NBEA TPTEP2-CSNK1E PCNX1 GOLGA8B STARD8 TCERG1L MSH4 SHC3 BRSK2 LPCAT1 PRIM2 F13A1 HPSE2 ARHGAP33 DDB1 EXD3 EYA1 DIAPH2 AUTS2 CADPS2 MSL3 ANKRD18B BMERB1 RFPL4AL1 DLG2 GALNT9 DTNA COP1 FAM222B PEBP4 CDH22 ZNF75A DTD1 VIPR2 LTBP1 PRLR NREP MTMR6 ADRA1B DMPK ZNF382 AFF2 HS6ST3 GRID2IP NEMP1 ERBB4 HIF3A POTEC TMC7 PAQR5 NRG4 ICA1 CLTCL1 PARN ZSWIM4 DNM1L GLRA2 GALNTL6 PDZRN3 PCDH19 PACS2 PRKAG3 TRERF1 MGLL DENND2A PARVB CPNE8 GRXCR1 WDR27 PRDM16 ETV1 MME HUWE1 DPP6 LONRF3 DISP1 ATG7 FBXO36 ATRX LRRC7 TMEM168 TMEM178B EIF3C PLIN3 INPP4A RNGTT POTEE SEMA3E C5orf58 KHDRBS2 INPP5F ATP9A ZNF786 TRAPPC12 NLRP7 EREG GYPA ESYT2 NOMO1 ZNF19 MAML2 TSPY4 LIMS1 SBNO2 ACSM6 CNTNAP3 CASZ1 NOTCH2 WDR76 TMTC2 RBM20 GTF2I MYO1E CAMTA1 WDR37 CLIC5 CTTNBP2 COL6A6 SNTB1 SLC16A9 CDH18 CDH9 UPP2 ERC2 RALYL FANK1 RFX3 ADPRM PPP2R2A PDK3 HMGA1 GPC3 CHM CFAP61 ZNF827 CTBP1 ARHGAP6 USP39 ANO3 SEMA5B MYT1L TPST1 GATA3 PRKACB CSF2RA RGS7 MICOS13 CNTN1 POTEM BLTP3B GINS4 CFAP57 PREX2 PTPRN2 PRDM15 CHLSN CYLC1 AHI1 PLCB1 GOLGA6L4 RP2 NBPF8 KIF26B UGGT2 FRAS1 MLC1 N4BP3 SLC26A3 SSBP2 ADAMTSL3 AOAH TUBGCP3 PGLS OLFM1 CYTH1 TIMM23B RGL3 ASPSCR1 LIN28B CAMKK1 DRC9 SMG1 SFMBT2 TMOD1 PNPLA7 MGAT4C RPS20 FBLN7 DGKZ CNTLN ZNF618 PRPF6 CKAP2L PTPRC ZNF143 MUC20 LIN52 RBM33 ALDH6A1 GPC5 TJP1 WDR70 SCYL2 SLC4A4 DLEC1 SPATA13 CHST9 KLHL24 AMOT NUP188 SRRM4 CLASP2 SNTG2 ASAP1 PTPRR DPYD SNX2 ATOSB REV3L OTUD7B SLCO1A2 PPFIA2 LARP1B TARBP1 PHF8 CLEC4C FSTL5 ZNF138 FMR1NB ARPC1A TPTE REEP3 EPHA6 SMG6 NCALD FANCD2 IDE AKAP10 TMEM232 KCNIP4 SCUBE3 NRXN3 SLC24A4 STAG2 PDZD8 HPD CNTNAP5 GLRA1 SHC2 PAK5 TMEM128 UIMC1 SLC9A3 ENOX2 AJAP1 SUSD3 SEC24B OLIG3 IQCH TSPAN11 CAMK4 PTGR2 CYP4F22 FAM135A PARD3 ATXN1 EYA4 TIAM1 ATP8A2 TMEM131 SIL1 CLIP2 DNAAF5 C19orf47 DOK5 LINGO2 MDGA2 SSH2 GUCY1A2 SPTBN1 GGACT COX6C CDK6 EPHB1 COMMD10 FCGBP NOVA1 LMAN1 DNAJC5 MTNR1A CACNA2D1 RYR2 PAFAH1B1 YEATS4 WWOX ME3 RAB6A WDR86 EYA3 CXCL13 RAD51B PEPD RPTOR ASTN2 PRKCZ GABRB1 NUCB2 GRIA1 RBM25 PASD1 RBM39 FAM131C CHN1 PHOSPHO2-KLHL23 LRRC27 HTR2C GMEB1 HLA-DQA2 IL3RA LRRTM4 RAPGEF1 PDE9A RGS3 LMO7 NIBAN2 MADCAM1 ULK4 ATP7A IL1RAPL1 SHISA9 EFCC1 CALN1 KICS2 TOP1MT CSMD2 PCYT1A GYPE PRKG1 PCDH15 MAP7D2 LCP1 RAB3B AAK1 TNR PSMA3 GPRC5C SLC2A9 PRKAR1B KIR3DL1 STAG1 DHRS7C PLGRKT WFIKKN1 ITGA8 TMEM131L DMD RANBP10 NOL4 PSPC1 FREM1 SEZ6L ALPG TPD52L1 GRIN2B SNAP91 M1AP PPP2R2B MAGI1 GPM6B ATP11A ENTREP2 CHAF1A UBR3 SH3PXD2A CYP4A11 BRINP1 ABCG2 OPCML TRIM64B TEX11 ZMYND11 SLC25A10 GALNT17 SGCZ CDC5L NTSR1 PPP2R2C FOLH1 ARMH3 SEMA5A SP1 ZEB1 RAB3GAP1 NKTR TAFA2 ADGRB1 PPM1B NRXN1 MEIOB UTP20 DCHS2 TARBP2 CSMD1 NSUN7 MYO9A SLCO2A1 FNDC3A TRIM5 NRG3 GABRG3 SLIT1 PSMA1 KALRN STX1B RIN2 PLPPR1 HOMER3 RGSL1 VAT1L PRR11 MICU1 GCC2 CEP89 SYT1 NTRK2 CNTN3 SLAIN2 SPIN1 DDX11 IL1RAPL2 GRTP1 KCNAB2 ITPRIP AGGF1 RIT2 ACSBG1 ZDHHC11 CTNNA2 PIP5K1B VWC2L TMEM39B CHPT1 RCOR1 ACKR2 AGBL1 USP18 TPRG1 STXBP5L SLC44A5 SGMS1 NCF2 SMYD3

Column: NIHMS1510941-supplement-6.xlsx-HFK_17_somatic_snv_missense-GeneName
Caption: and 4,800 de novo SNVs in the HFK sample after 42 PDs (Figure 3D; **Table S4**)
Genes (20): FANCD2 PDK3 DDX11 LMAN1 TREML2 ZNF844 TSC22D2 POTEE SPATA31C2 IGFN1 OR4D10 ZNF100 DNASE1L2 FREM1 CYP4A11 N4BP3 GOLGA6L4 POTEH RFPL4AL1 TROAP

Column: NIHMS1510941-supplement-6.xlsx-CF_11_muTect_somatic_snv_annova-GeneName
Caption: and 4,800 de novo SNVs in the HFK sample after 42 PDs (Figure 3D; **Table S4**)
Genes (1225): ALKBH5 TC2N LHFPL2 DZIP3 MYBPC2 PYGO1 CENPW CTNND2 ARMC9 VAV3 CNFN TSHR DHRSX ZNF460 AUTS2 MTUS2 PPP1R16B SETBP1 OPHN1 MYO3B CAPZB TRIOBP UBAP2 XIRP2 DPP10 WSB1 KCNK2 DNA2 KANK1 NIPSNAP3B IGSF9B CTNNA1 RUNX2 MYLK4 MGAT4C LRRC3B ATP11A TRAPPC11 AMD1 DLGAP2 HIVEP2 ZMPSTE24 MAN2A1 EPS15L1 NME7 USP25 FN3K OTOGL CCDC7 USP39 ABCG2 CGAS DNM2 BTBD9 SNRPN TTC7A HUNK STOX2 ZBTB20 AK9 OR51B5 TUFT1 RBBP5 WFDC10B ACVR1C ATP10B LRRC4C RTN4IP1 EPSTI1 SHQ1 LSM4 RGL3 RBL1 CHEK2 TMEM94 DISP1 UBR3 RFTN2 SPOCK1 TMCC1 CAMK2D TBC1D13 APBB1IP SH3RF3 CGRRF1 PTPRU OPRM1 DAB2IP IFT122 MUC4 PITPNM2 PITPNC1 SPAG9 SOX6 FARS2 CDKL4 CCSER1 CD226 PSMD9 AGL ACTR1A COX7B2 CCDC74A PIP5K1A MAST4 IGSF3 NBEAL1 ZNF521 FMN2 ZSWIM5 CEP63 TMPRSS12 BCL2L1 TRHDE CHRM3 ATP13A1 MORC3 SNX25 GPHN ARK2C WDTC1 CCDC178 ANKRD30BL TM9SF4 TNIK GPBP1L1 ATG10 RNF125 DISP3 ABCC1 LANCL2 PLCB1 PRELID1 ELN KHDRBS2 PCLO BCHE KCNAB1 GTF3C3 KIAA1958 AP3B1 SV2C EXOC4 SCMH1 BMS1 MOGAT1 SLC35E2B UNC13C MECOM PEBP1 LRP11 REST SOX5 COPG2 ASAH2 WDR49 INPP5B BAZ2B NIBAN1 ST8SIA2 ZNG1A FSTL5 NBPF8 CTNNBL1 SOX4 CD86 KATNIP NTAQ1 SLC44A5 EBF2 TEX14 ZFP62 VTI1A VGLL4 ANKS1A USP9X PCBP3 PAPLN PHF3 LAX1 PRDM10 ANKRD36C INTS9 NRXN3 GLG1 RBM28 HS6ST1 SNTB2 DNAH7 CREB3L3 SPRED2 DOCK2 HECW2 KCNK5 DNAH3 PLD5 SNCA NUP205 MDGA2 ANOS1 DGUOK NRXN1 FLG DOCK8 ATG4B MELK NR3C2 KRT15 NMNAT3 LANCL3 GYPB ARHGAP6 NPEPPS CCDC73 PDK1 PRKCB PRKAR2B GRIA4 TARS1 SLC24A3 ZNF799 SLC67A1 ATP6V0A4 ANO1 DDX1 MYOM1 POLN HCN1 MET DAG1 NBPF1 LRIG2 GOLGA6L22 PPFIBP2 SORD WDR70 RGPD4 DCX CLCN5 PSMA6 BIRC2 BBX SLIT2 LIPT1 KPNA5 GALNT10 ATM AGPAT5 SORCS1 BMPR1B SPARCL1 KCNT2 GCM1 SCAPER EFCAB6 PRRC2B POM121 ZFP90 CES1 TMEM132C SLC6A19 FANCB FREM1 UMODL1 ZNF700 ELAVL4 PLIN2 RNF11 COL22A1 POLH PMM2 ABLIM3 CNTNAP2 IGSF21 PTPRN IL12RB2 GPC3 RPH3AL ADGRB1 FBXL7 SERPINI1 KCNJ6 TGM3 C19orf38 IRF4 NCAM1 SMG5 GON7 APBA2 USP34 PXDNL RNF10 MOK LARGE1 TENM1 GUCY1B1 ABCB5 SHISA9 SHANK2 NGEF HMBOX1 ZNF718 GREB1 TSPAN9 FAM120C NOTCH4 N4BP2 CDH18 MYH11 CAMK4 IL1RAPL2 MORN5 CENPE SEC24D HTR3B ERC1 DGKH ABR PTPN9 UBR2 MGAT4A BIRC3 SH3BP5 C1orf94 PTGIS APOC3 IKZF1 TSPAN5 NALF1 MUCL3 EPHA6 RIMS2 WRAP73 SSX3 SLC9A7 CACNG7 MKLN1 P2RX7 A2ML1 COL4A4 DGKI TCEANC2 CPNE8 EHHADH EYA1 TBC1D3F EFNA2 TRAPPC9 GRK5 SYNE1 MB21D2 WDR25 ROBO1 DTD1 ATF7 CYP4F22 CCDC83 SLC36A2 RO60 ENPP3 ARHGAP32 KCNH5 PWWP3B GMEB2 COL4A6 ADCY1 CSPP1 GGT1 NACC2 L3MBTL4 RSU1 NOTCH2 ZNF564 ZMYM4 SLC10A7 ZNF644 SDS GRM8 ZDHHC11 EIF3H UST CSMD3 FCHO2 PLCB4 CLIC5 PCSK6 MCU SMOC2 SYT9 ASTN1 FSD1L PAX6 FGF13 SCN1A RECQL5 MALRD1 IMMP2L PIAS2 PLEKHA2 TXNRD2 CTBP2 THSD7B ARHGEF10 ADAMTS6 TYW1 GALNT12 POTEH PAG1 TMEM67 ASH1L ARHGAP33 JMJD1C MACROD2 TIAM2 SPATA13 SERF2 GZMK PTPRM DDC NPIPA1 ADGRL3 PARD3 SLC35G5 IL20RB GPR32 LHX6 PTER DCBLD2 CTPS2 MIDN RPS12 GPR158 LRFN2 AGRN GALNT2 PLPPR5 MEP1B PCNX1 ARHGEF3 SNX30 KCNH8 MRPS31 ZFAT RORA CUL3 NRG3 MEF2A SPINK5 GSG1L GUCY1A2 YBEY ATG7 LRP5 ITIH6 SLC26A7 TUBB3 CELF4 TMEM178B FBN2 PSMA1 BRIP1 RARB SLC4A10 DCDC1 MTF2 TARBP1 ADGRV1 IMMP1L TMED8 GOLGA8K DR1 GPM6A DPY19L2 ZBTB46 NOX3 RAB22A CEP170 STAMBP GRID2 PDPR NAALAD2 CMYA5 DHX35 TUBGCP3 KCNQ5 MCTP1 UNC5D DPP9 NCK2 AFG2A GABRA2 PARP4 POTEA SBF2 SELP PLD1 HYDIN MYO1F SET GPC6 WDR33 EFCAB12 QRICH1 POTEJ ANKRD30A MBTPS1 MYO16 CADM1 ARB2A DMD HAUS2 HIP1 PARG PRPF8 DNAJC21 PACRG KIF26B ASIC2 NAALADL2 KYNU BBS9 PTPRN2 DCC CHIC2 CDC123 NPM1 LEPR RNF180 DLG2 PXMP2 ULK4 IL1RAPL1 RGL1 EPM2A CORO2B CFAP47 RNF123 TPTE2 DUSP22 QTGAL FARP2 CAMK2A HYAL1 FAM53A DYSF SNX1 ZNF746 RNF217 C19orf47 RYR2 PPP3CA TSNARE1 ZBBX SEPSECS MTA3 FGD3 HAPLN1 TCF7L2 CACNA1C FCHSD2 SH3GL2 SNTG1 WARS2 PSEN1 SYNDIG1 F11R TAFA2 NKAIN3 HS6ST2 RTL4 INPP5A NT5C1A SIM1 MYT1L DOCK1 PAPPA2 WWP1 ISL1 CA2 KCNMA1 KRT77 ADAMTSL1 PIGO SLC16A4 TYW1B CACNB4 TMEM145 EYS EPB41 BCL3 DNAH8 SETD2 SH3YL1 FAM153A HDAC4 FOXJ3 SLC8A3 CENPF RUNX3 CDH8 RRBP1 PDE4D NDUFB7 DACH2 DPF3 CATSPERE ZNF835 RMND1 ARFGEF2 KCTD2 PHACTR1 ANKFN1 CHST11 LINGO2 MINDY2 VPS33B NAV2 DIPK1A PRAMEF18 IGF2BP3 VIPR2 DIS3L2 TYMS ZYG11B SH3GL3 DZANK1 ASPA ASB7 STAG1 PARP8 MED13L OSMR PIWIL2 OGA GATB R3HDML CERKL ANO10 TEX36 CNTN5 IGSF11 EIPR1 LRRC69 DNAAF11 RNGTT CEP128 KLHL4 UBE2O RPTOR MYO10 KLHDC10 KCNN3 SPRY3 IL19 AGAP6 TTLL11 MAOB ACOX3 KCNH7 CCDC50 SLBP ZNF148 HDAC1 FAM117B TBCD NAA35 RAB27B PTPRT NOL4L GLRA1 FMO3 FOXN3 TMEFF2 FAM53B CACNG8 TRPM2 CRACD UBR5 PRKCA STRBP CYP4F8 QTMAN MIER2 DPYSL2 ZFP82 CENPP CSTPP1 MAPK4 GRIK1 HAUS8 MYO5A HDAC8 INTU FSIP1 RAB5C MAP4K3 CLASP1 SERPINE2 SLC2A3 PJA2 MAP2K5 STAM MTMR7 GRM3 FAM78B IMPG2 STARD4 STOM MAP3K13 DHRS4L2 UTRN ABI2 CLTCL1 NRCAM KLHL27 SP3 THRB PLGLB2 SPAG16 MAML3 TECTA TMC1 PLXDC2 BNC2 SVOPL GTPBP2 HECA RBPMS GPHRB BRF1 FLYWCH1 LRCH3 PLOD2 AGBL4 ITFG2 NEDD4 SERAC1 GALNT13 KMT2C ZNF385D SKI NALCN DOK6 RIN3 STT3A ZNF43 MAGI1 GNAQ MSANTD2 ZFYVE9 TAFA1 CHRNA4 GABRP SLC9B1 PSPC1 CCZ1B GLTP HPSE2 CREB5 CTNNA2 WIF1 LMTK3 SORCS2 CCDC171 FLRT2 ELOVL6 ARHGAP15 RRM2 KCNH1 PPP1R9A BLVRA BRWD3 SMARCA4 CTNNA3 TNC CADPS BRINP1 ZNF438 PHKA1 PDZD2 MUC2 ERBIN TNFRSF10B POTEE DYNC2H1 EZH1 CCDC102A TENT5D LRP1B NKAIN2 EXO5 WDR44 DYNC1I1 AGBL1 RGSL1 PARD3B ALMS1 NUP58 CPNE5 FUT9 MORC1 PRPF3 NXN VCF2 CDH12 UNC80 RBFOX2 FHIT RCOR2 CES5A ZNF239 DAPK1 ANO2 JAZF1 MZT2B ATP8A2 ACAN SIMC1 PRPSAP2 RGS6 HES1 ENTREP2 CFAP251 FAM184B DNAH10 MED16 PRDX4 CACNA1I TPPP TRAF3 RNF220 ZNF140 DTNB LCP2 HERC2 APOBEC3A_B USP43 PCDH11Y DKK2 ADGRD1 STK32B TPX2 PPM1E CABCOCO1 LRRTM4 CCL26 KRTAP4-3 FRMD4A PDHX TMLHE ZNG1F GMEB1 INSR UCKL1 CADPS2 KDM1B WDR72 CERS4 MRTFA GABRB2 TMEM163 GPR55 GOLT1B CSMD1 SLC8A2 MEGF8 MVB12B TNR ZNF182 HTR2C STIM1 ANKS1B PTPRG SHOC1 BCAS3 LRRC7 AGPAT3 GLOD4 TEX11 PFKP SEMA3F ZNF783 PIP5K1B GPR143 SMIM7 NEU3 PLEKHH1 DDX11 PID1 TACC1 SPAG6 KCP C8orf34 MITF ANKRD36 BPIFA3 TRIM54 CNTNAP5 ZNF596 POLD2 NEXMIF OTOA FNDC3A ANKRD31 CDK11B ZNF468 PPP2R3B STXBP4 STXBP5 ZNF8 RBMS3 SGCZ RCOR3 FAM161A GABRA1 CD8B RAP1GAP2 LRP2 GAS7 CDK19 LINGO3 PPP4R1 CPNE4 MAP4 KCNA6 COL19A1 CCNYL1 THEM4 MACF1 RAB3IL1 RNF150 SH3PXD2A CORO1C ENOX1 DCT NAV3 CCZ1 NOMO1 SLC25A17 CDKL3 ST6GAL1 CWF19L2 GALNTL6 CNTN6 ZNF180 CPNE7 NOMO2 ELP4 TMEM132D ACTR3B PRKN INPP5D XYLT1 TRPM1 ACTA2 HPCAL1 FTO PHEX AOPEP PDIA6 ANK3 ANK2 RGPD1 CMIP ECPAS SYN3 GOLGA6B MYO1E CDH4 CCNJL VAV2 AMPH RASIP1 NPHP4 PPFIBP1 VASH2 RNF216 FBXL13 POTEF SDK1 PTDSS2 PTPN4 KLF13 SQOR PRKCE GALNT17 CKAP2L TBX5 GPR160 FARP1 PACSIN2 RNF187 DGKB TRIM27 BPTF AFG1L ZNF81 FABP6 ALKAL2 AHRR PRKG1 NUP214 CACNA1B CEP112 EPHB2 MORN1 ARHGAP39 DLGAP1 CCDC138 SPIDR CNTLN PCDHB9 FGGY DIP2C COPS5 CEP162 STAB2 SIN3B PGBD5 CIP2A NTM AOAH TNFRSF21 UBE2J2 ZNF808 WDPCP TECPR2 AGPAT4 NBPF20 SLC25A20 SAMD3 ARL17A MEOX1 NTF3 PDE10A TDRD9 ZNF705B DARS2 SRL MICU2 PCNX2 SLC35D4 PRPF6 BBS12 SGCD ZNF536 PRAMEF11 GRIK4 ABLIM2 RPRD1B SASH1 DNM3 MTO1 CNTN4 DPH6 HIGD2B TNFRSF10D CCDC63 SDAD1 PDZD4 KIAA0825 MUC5B POU6F2 FEZ2 TEX26 NSD2 KIF13A NEXN TMEM176B CD96 CCND3 SINHCAF CACNA2D2 ERC2 MAGI2 KIF4A MTDH KCNT1 ATP6V1C2 AGO2 XPO4 LUC7L PTH2R SUGCT WWTR1 GUCD1 SORCS3 RIMS1 PDE1C ASCC1 METTL16 VWA3A NCAN PHF14 RUFY3 ANO6 CEP44 CDC7 ANKRD36B PTPRH CCDC40 NOX4 SEC14L2 NSUN6 ADAM2 POR TTC28 TRAK1 CSGALNACT1 MAT1A SLC24A2 KIAA1143 TPO COG3 ZNG1B LYPD3 NLRP4 NXPH1 ETFA DOCK7 COL4A5 ATP9B TBC1D5 GART ABCA8 PIEZO2 PSD3 ADNP DMXL1 NELL1 CD2AP SLC8A1 ZNF827 ORC2 MRAP2 EPHA3 SPATS2 NRIP1 MAML2 FGR DLEC1 SERPINB7 DIAPH2 AGBL2 MEI4 METTL15 CDC37L1 CARD11 AGMO ARHGAP26 DCHS2 NBEAL2 UNC13B ATRX GABRA3 FOXP1 SERINC5 ZFAND3 ARHGAP24 ASXL2 C6 CYBA LHFPL6 NXPH3 JAKMIP1 WFDC1 ACAD8 SLIT3 VPS13B NEGR1 ERICH1 STAU2 CLGN DPYD PDXDC1 SSH1 ARFIP1 MAJIN FAM185A IFT140 MBP KCNB2 KCNC4 CACNA2D3 CDC42 DENND1A DSCAM GLRB PCNT XRCC6 TRIM69 ABL2 GIGYF2 GAD2 FANCD2 USP3 PTPRD DOCK10 ENOX2 GBP7 CROCC CEP72 RGS5 GOLGA8T ADAMTS2 MRPL47 CORO1B SHC3 HMGB1 PCSK2 BTNL8 ITSN1 WASHC4 DEAF1 GLRX3 FOXP2 SV2A DPP6 GMDS CNBD1 NRG1 SPON1 EIF3C MYRFL ZNF366
